Paper: PMC11043142
Source: Rummagene, which extracts columns of genes from supplementary tables. Genes are given as human symbols even where the study used another organism, and not in the table's order.

Column: 439_2024_2643_MOESM1_ESM.pdf-0-Gene
Genes (32): ADGRG4 AKAP13 APC ASH1L ATM BOD1L1 BPTF CELSR1 CELSR2 CENPF CHD7 CHD9 COL12A1 COL6A3 COL7A1 CRYBG3 CSMD1 CSMD3 DMXL1 DMXL2 DSP DST FBN1 FBN2 FBN3 FRY FRYL GOLGB1 HRNR HTT KALRN KMT2C

Column: 439_2024_2643_MOESM1_ESM.pdf-0-Gene_1
Genes (32): LRBA MAP1A MEGF8 MGA MKI67 MXRA5 NBEA NBPF14 NEB NF1 NIPBL OBSCN PDZD2 PIEZO2 PKD1L1 PRRC2C PRUNE2 REV3L TACC2 TEX15 TNRC18 TRANK1 UBR5 UTP20 VPS13A VWF WDFY3 WDR87 WNK1 ZAN ZFHX3 ZZEF1
